Paper: PMC6629952
Source: Rummagene, which extracts columns of genes from supplementary tables. Genes are given as human symbols even where the study used another organism, and not in the table's order.

Column: fmicb-10-01576.nxml--Unnamed_0
Caption: lower expression levels of NFKB in the jejunum compared to their high RFI counterparts (**Table 4**)  Differences in expression levels of nutrient transporter, barrier, and innate immune genes at the jejunal and cecal mucosa of low and high residual feed intake (RFI) broiler chickens receiving either a fecal microbiota transplant (FMT) or a control transplant (CT)Gene of interestJejunumIAPMUC1MUC2CLDN1CLDN5OCLNZO1SGLT1GLUT2MCT1SMCTIL1BIL6IL8IL10TGFB1TNFANFKBTLR2TLR4Ceca
Genes (16): CLDN1 CLDN5 CXCL8 IL10 IL1B IL6 MUC1 MUC2 OCLN SLC2A2 SLC5A1 SLC5A8 TGFB1 TLR2 TLR4 TNF
